Paper: PMC3476053
Source: Rummagene, which extracts columns of genes from supplementary tables. Genes are given as human symbols even where the study used another organism, and not in the table's order.

Column: v1.xml-Table_1-Gene_name
Genes (14): AKAP10 APAF1 BRCA1 BUB3 CALM3 CRADD CYC1 GAPDH HINT1 HSBP1 MAPK6 MED11 SEPTIN7 VDR

Column: v1.xml-Table_2-Unnamed_3; v1.xml-Table_4-Dolphin_gene
Genes (13): AKAP10 APAF1 ARNT BRCA1 BUB3 CALM3 CRADD CYC1 HINT1 HSBP1 MAPK6 MED11 SEPTIN7

Column: v1.xml-Table_3-Symbol
Genes (12): AKAP10 APAF1 ARNT BRCA1 CALM3 CRADD CYC1 GAPDH HSBP1 MAPK6 MED11 SEPTIN7

Column: v1.xml-Table_4-Microarray_study_in_human_SCC25_cellsa
Genes (8): AKAP12 CALML3 CCND2 CCNG2 CDK19 MAPK13 PTPN1 SIRPA
